Paper: PMC5266802
Source: Rummagene, which extracts columns of genes from supplementary tables. Genes are given as human symbols even where the study used another organism, and not in the table's order.

Column: DM2017-8167276.nxml--Biomarker_ng_mL; DM2017-8167276.nxml--Unnamed_0
Caption: The accuracies and the most optimal cut-off values based on ROC-curve are shown in **Table 4**  The accuracies of biomarkers based on ROC-curve and the odd ratios OR (95% CI) for MIACCascade 1MMP-8MMP-9MPOIL-6Cascade 2HNEElafinCascade 3MMP-2TIMP-1MMP-8 /TIMP-1 molar ratioCRP
Genes (8): CRP, ELANE, IL6, MMP2, MMP8, MMP9, MPO, TIMP1
